Paper: PMC8719164 (part 1 of 4)
Source: Rummagene, which extracts columns of genes from supplementary tables. Genes are given as human symbols even where the study used another organism, and not in the table's order.

Column: DataSheet2.xlsx-Figure_1C-Supplementary_Table_2_Characteristic_of_genes_for_Figure_1C
Caption: Click here for additional data file
Genes (44): CDKN3, MYL12A, ALDOA, SNX3, MKI67, ANXA2, TYMS, COL3A1, BIRC5, CKS2, UBE2C, COX6C, S100A11, TSPO, MYL12B, S100A10, NUPR1, COX7B, TOP2A, MYL9, CENPF, TPX2, ANXA1, CCNB1, PCLAF, ACTB, CDC20, CKS1B, TXN, H4C3, HMGB2, PFN1, SMC4, SNRPD2, PTTG1, RRM2, FKBP1A, SKP1, COX6A1, PPIA, CSTB, CENPW, KPNA2, TK1

Column: DataSheet2.xlsx-Figure_3C-Supplementary_Table_2_Characteristic_of_genes_for_Figure_3C
Caption: Click here for additional data file
Genes (13): GDF15, CCN1, FKBP1A, COX7A1, H4C3, IL6, CXCL2, IGFBP5, CCL2, S100A10, TXN, BGN, HMGB2

Column: DataSheet2.xlsx-Pre_vs_post_chondrogenisis-Unnamed_1
Caption: Click here for additional data file
Genes (750): NDUFB2, SUMO2, ERO1A, LSM2, MRTO4, MSN, ARPC5L, RPS18, ANGPTL4, MRPL32, H1-2, MAP4K4, HNRNPF, NME1, CCL2, SLC25A3, CDC20, DCTPP1, ICAM1, SCG5, EXOSC3, GLIPR1, LGALS1, ADRM1, DDX39A, NT5DC2, PRDX1, TFPI2, MT-CO3, NUF2, TIMM17A, CCND2, VAT1, PFDN1, UBE2S, SRSF10, RPS16, SSR3, H1-3, SERPINE1, RPS19BP1, SRM, CCDC34, CALD1, ADISSP, PSMA3, NOP10, PTX3, COX7A2, ALKBH7, IFRD2, MYL9, MKI67, PSMB5, PSMD2, PRC1, ENO2, HSPD1, CHAF1A, FEN1, MRFAP1, SLC20A1, TAX1BP3, NFE2L1, SNRPG, METTL9, BBLN, JPT1, BAZ1B, S100A13, SRPK1, ATRAID, TIMP1, PDPN, POLR2C, TUBB4B, SRSF1, MRPS34, EEF1E1, HSPB6, IMP3, PAPPA, PPP1CC, RFC4, ZNF655, TCP1, HMGB1, NDFIP1, TECR, HLA-E, ANP32E, UBE2E3, DUSP15, PPP1R14B, PSMC2, SLC2A4RG, BCL2L12, KLF6, CENPA, HSP90AB1, MMP14, DDAH2, HNRNPAB, DDX46, CTSD, H3-3B, DDIT4, PBK, LRR1, RPS29, TMEM219, METRN, FUOM, MTDH, SLFN5, UBE2N, JTB, SFPQ, GUK1, LSM3, SRSF2, CIRBP, MACROH2A1, ORAI3, ERH, NSMCE1, PCNA, RPL37, PSMC3, SRSF7, PPIF, TPI1, REX1BD, TUBG1, ALDOA, CXCL6, PSMG3, HEBP2, SPHK1, GDF15, UHRF1, TUBA1C, BIRC5, TRIM22, PSMD7, CHCHD1, RPL28, RGS4, WSB1, RAD21, MTCH1, RBM8A, RAD23A, GTSE1, SAA1, HLA-A, COX6B1, TYMS, RPL38, MDK, CFL1, KNSTRN, CD44, THRAP3, PLGRKT, RRAS, LYAR, CCT2, P4HA1, RER1, PDAP1, ORC6, CDKN1A, DDIT3, PTGES3, MPDU1, GRINA, LOX, GSPT1, PUF60, SELENOM, RRM2, DDT, BZW1, C12orf75, ATAD3A, FGF2, OPTN, SRSF3, ANLN, SMC4, CCT4, EXOSC8, VCAN, DCXR, LSM6, ENSA, CSF3, MVP, CCT3, C1orf122, UQCR11, SLC3A2, ROMO1, SSU72, SDF2L1, PPIA, MRPL27, BNIP3L, MZT1, CCN1, STX8, NUPR1, GNAS, CDCA3, ACTN4, GPX4, FTL, XRCC5, FBL, NENF, CHLSN, RPL22L1, VPS29, LY6E, GCAT, RCAN1, PSMB2, SLC25A1, LMCD1, VMP1, TMEM134, NDUFA3, AHNAK2, TPX2, DAB2, EBNA1BP2, SIVA1, ABCA1, GADD45A, POLE3, STEAP1, WASHC3, MT-CO2, PLAU, PSMB3, RBCK1, CDT1, RNF126, AUP1, RAB13, GEMIN6, CAPNS1, STMN1, PKM, SRRM1, DNAJC9, GINS2, SET, MAT2A, SPC25, WBP2, SNRPB, COL1A2, SQSTM1, HMGA1, PHLDA2, HAUS1, PSME1, UBE2I, ARHGDIA, CBX3, ITM2C, FAM162A, UNC119, TOP1, H2AX, DHFR, KPNB1, TK1, OAZ1, MRPS26, UBE2C, EBP, SPDL1, UBE2L3, SRGN, PSMC3IP, GBE1, EID1, PNRC1, IL11, SAT1, GGCT, BUB3, SHC1, ACSL3, TXNIP, LDHB, RHOB, CENPM, EIF5, HNRNPA0, WDR77, EIF4A3, GMPPB, ABHD14B, GPATCH4, ITGB1BP1, ZWINT, EMG1, TSC22D4, PRMT1, RPS12, CD59, SLTM, SERPINE2, DBI, RRM1, EIF5A, CHORDC1, PSMC5, GSTZ1, DUT, CENPW, DKK1, HNRNPDL, PTBP1, B2M, HMOX1, GAPDH, FAM177A1, DEK, UPP1, NOP58, FLNB, MRPL14, POLR1G, TM4SF1, ACTG2, RIOK3, SMC2, BAG1, TRIB3, CCT6A, AKR1B1, LGALS3, EXOSC4, SELENOT, KDELR2, TRIM28, HNRNPD, ATOX1, CENPF, SSR2, CKS2, SCD, NUDC, NPDC1, MT1E, CKS1B, MSRB2, CCNA2, H2AJ, RBMX, SMC3, DCN, CCT5, PDLIM1, CLSPN, MMP24OS, NUCKS1, ALOX5AP, PHYH, SRRT, UBB, HSP90AA1, COMT, ARLN, COXFA4L3, TRIP13, ADAM12, GNG11, ALYREF, LSM5, COL6A2, MT2A, MRPL15, BNIP3, SDSL, CHMP2A, AREG, CSPG4, LDHA, SLC67A1, SNRNP25, CHCHD5, PGP, TEX30, PLEK2, TIMM10, ATP1B3, IFITM2, ATP5PD, NIP7, ILF2, SNRPD1, CCDC85B, TPM2, ZNF207, PNP, H2AZ1, MGLL, PSMD13, H4C3, MRPL12, CDKN3, HMGN1, PRELID1, GSN, VAMP2, SOD2, HNRNPM, CYCS, PLEKHJ1, COMMD6, HLA-C, CD82, ERCC1, TP53I3, MCM4, TMEM258, BSG, P4HA2, MYBL2, CAPG, COX5B, EWSR1, TMEM205, TRMT112, ATP5MC3, ASNS, THBS1, ID1, PCLAF, CXCL1, NXT1, ANP32B, GCSH, PPM1G, EZR, ACTA2, NUSAP1, DTYMK, LOXL2, NUDT5, GMNN, RBM25, AP2M1, MAZ, EEF1D, PNN, PYURF, RPS27L, IL32, TMPO, IFT43, MT-ATP6, CTSC, NINJ1, EIF4A1, CALM2, PABPC1, C1QTNF1, NPPB, KIF20B, B3GAT3, AHSA1, AURKB, LMAN2, CENPN, NRP2, MCM7, NUDT16, ESM1, DDX21, SRSF9, NPM3, SMAGP, PEG10, SDHB, DNMT1, RABAC1, HNRNPC, BEX3, ITGA5, BLVRB, HNRNPK, ADAMTS6, CYSTM1, PSMD11, UBL5, PDIA4, TUBA1B, PAK1IP1, C1orf54, RWDD1, MYH9, TFDP1, CXXC5, FASTKD4, SRP9, TMEM158, KRT8, CRYAB, ECI1, MCM5, TACC3, TXNL4A, EDF1, POLR2L, HNRNPU, FKBP4, MAGED2, PALLD, LMNB2, CKAP2L, PSME2, MAP1LC3A, EMD, DSTN, PHF19, ETFB, TWIST2, RAN, ALDOC, NPM1, CACYBP, UBE2T, CD320, CDK4, C1QBP, MAP1A, APEX1, NGFR, ISCU, MME, FIBP, PSMA1, PCMT1, STRAP, RPL36, TRIR, SNRPA1, STIP1, HMGN3, DKC1, CRISPLD2, ZNF511, ECI2, SCARB2, CISD1, MAP1LC3B, RCC1, EEF1A1, CTSB, KIF5B, POP7, MAGOH, TOMM22, SUMO3, ARGLU1, HNRNPH3, LRRC59, SNRPD3, RFC2, PSMB6, NDUFAF4, TXNDC9, VIM, SLC44A2, TMEM106C, BRIX1, SLC2A1, CBR1, HLA-B, POLR3K, NOP16, PRAF2, SLC16A3, CYBA, RRAD, PAFAH1B3, ADM, PLK1, ARL6IP6, UCHL1, VKORC1, RNF181, RAB5IF, CANX, UQCC3, SSRP1, GNPNAT1, S100A11, LAGE3, PSMB9, CALR, RPA3, CEP55, FABP5, HELLS, TOMM40, MT1X, WNT5A, PGK1, SPON2, NOP56, CXCL5, TPM1, CCNB1, COL6A1, RPL21, LUC7L3, AP2B1, MAD2L1, NUDT1, IFI27L2, SERPINB2, TFAM, POLD2, PSMA4, ATF4, YWHAH, HDGF, MT-CYB, AKAP12, NBDY, STC2, CDCA8, TIMM13, CENPK, G0S2, ATP5ME, RPS27, IL6, H1-10, ATAD3B, DDX24, MT-ND3, PSMC4, HNRNPH1, KPNA2, PHF5A, CCND1, CDKN2A, DNAJA1, SERBP1, MLLT11, CYC1, PA2G4, FTH1, CDCA4, MANF, PLAT, MRPS2, MCM3, HYI, RPL39, NUCLEOLIN, PARP1, PAXX, ITGAE, GAR1, CNBP, ILK, CXCL8, IFITM3, RBM17, FABP4, USP1, SNRNP70, CCNB2, CBX1, GTF3A, MXRA7, IGFBP5, AURKA, HNRNPA2B1, FUS, GNG2, SYNCRIP, BOP1, PRDX6, PTTG1, SLC25A5, S100A16, PCBP1, ID3, NASP, ELOB, MPST, RANBP1, HNRNPR, TOP2A, S100A6, VDAC3, MRPL47, MGMT, RHOBTB3, MRPL34, TGFBI, YBX1, CALM1, IKBIP, CAMK2N1, EIF3A, MRPL20, PTRH1, PRSS23, PPDPF, EIF2S2, HNRNPA3, RPL4, PRR13, BCL7B, PRDX3, TAF10, PSIP1, CD248, H1-4, PTMA, CEBPD, RPL3, CCN2, EIF4E, COA4, B4GALT7, HSPE1, PSMA2, ILF3, FDFT1, HSPA8, DAZAP1, PPA1, SAA2, CDK1, TIMP3, TUBB, CTNNAL1

Column: DataSheet2.xlsx-Pre_vs_post_chondrogenisis-Unnamed_8
Caption: Click here for additional data file
Genes (603): PPP1CC, RPS28, HSPB1, EMILIN1, DHRS3, KDELR1, EIF1B, RPL13A, ACTN4, MXRA5, COX20, ANP32B, NOPCHAP1, THY1, LAMC1, TMEM160, NBL1, RPL9, MARVELD1, P4HA2, RPS8, HCFC1R1, RBMX, NRP2, PCBP2, CNOT12, MRPL40, PDLIM7, EIF2A, GLS, ATP5MC2, SERPINE1, CDKN2A, SDF4, RPL35A, EIF3M, SLC7A5, LMF2, MYDGF, SDSL, FOSL1, SLC3A2, MT1E, DAPK3, LIMA1, RBM5, ACTA2, PHLDA3, AAMDC, RPL6, SLC4A2, PLP2, PDCD5, CHLSN, LOXL2, RPL28, MPZL1, GLO1, ADGRA2, FILIP1L, ARMC9, WSB1, ATP6AP1, NDUFB10, CREB3L1, ACTN1, UBL5, LTAP1, COPZ2, HAPLN1, REX1BD, DDIT3, ATP5MF, FXYD5, ANXA2, HSPG2, MRPL55, CD99L2, MT-ND4, LAMP1, COL16A1, RPL39, HOXC8, PTMS, TP53I13, SPON2, TPM1, PCDH10, SCARF2, RPL22L1, SDCBP, COL18A1, COL1A2, SH3PXD2A, ETFB, CANX, CCN2, IGFBP5, PDIA4, IGFBP7, RPSA, LTBP3, CCNI, BTF3, LOX, LAGE3, FAM234A, MICOS10, DYNC1H1, XRCC4, COX6B1, RPL7A, FGFR1, GLIPR1, ITGB1, RPL34, GSTO1, ATP6V0A1, BRK1, NT5E, TXNDC17, RBP1, SLC9A7, ALDOA, TMSB10, IL13RA2, SEC61B, IGFBP6, NOB1, RPS23, TAGLN, TNC, KRT18, PPDPF, TKT, NAP1L1, FLNA, MFAP2, TRAPPC1, RPL4, ATP5PF, ELK3, PPIC, TPT1, NDUFA12, NDUFA11, SYF2, COX5B, RPL18, POMP, ATOX1, RPL23, WDR83OS, EIF2S2, UQCRQ, CCND1, NDUFB7, COL4A1, COL12A1, CITED4, SLC44A2, MT1X, NT5DC2, RPL37A, MAN1B1, SIL1, EIF3D, MICOS13, IFITM3, EIF3L, ITM2C, RPS17, DEK, TGFB2, ARPC1A, FTL, EEF1B2, LRP1, SUMO2, HSPA5, PKM, P3H1, MRC2, HMGA2, NOP53, INHBA, TIMM9, DDT, MZT2B, CASP4, RPL12, PTK7, SLIRP, RPL5, NICOL1, MFGE8, ECI1, MPRIP, ADI1, SYNPO2, NDUFB11, TAF1D, CDC42EP3, BNIP3, H2AZ2, P4HB, FKBP3, PLEC, LSM2, RPS27A, SSU72, ZNHIT1, CLSTN1, KDELR2, CCNG1, SNX3, CALD1, MRPL41, FKBP2, PEG10, RPL27, CMSS1, SMAD3, RPS3, OGT, VCP, PHB2, UQCR11, CTHRC1, CTSZ, HNRNPC, C1orf35, RPL15, EBPL, GREM1, EHBP1L1, SH3BGRL3, LIF, GSN, PABPC1, MEST, MT-ATP6, ACTB, VCAN, GAS6, RBX1, B4GALT1, NISCH, COL3A1, SPTAN1, SULF1, CAVIN1, MME, CLU, RHOG, RPL13, FADS3, NPPB, VEGFA, RPLP1, LSM7, MGLL, MANF, ATF4, HEBP1, NACA, NDUFAF8, FN1, ADAM12, QSOX1, RPL21, SLC38A10, PLIN2, TAPBP, COL6A1, MPLKIP, TP53I3, EDIL3, ITGA2, CCT4, SLC43A2, TOMM5, RACK1, UQCC5, LGALS1, EIF1, FAAP20, MAP4, IFI27L2, TOMM20, CCNB1IP1, MT-ND4L, EEF2, APP, CCDC80, SPOCK1, HMGA1, SVIL, CTSB, CSF2, DMAC1, RPS13, LMO7, EXOSC4, RRBP1, BNIP3L, RAB3B, NUPR1, FKBP10, CDH11, NDUFB2, COPE, NDST1, RPL10, MVP, RPS6, EIF3F, RPS9, NDUFS6, MRPS2, MYH9, CNIH1, HTRA1, SLC25A6, SLC25A5, VMP1, PEDS1, PAPPA, MT2A, RPL10A, TFPI2, GTF2H5, EIF4B, SSR4, LARP6, CDH2, IMPDH2, SET, FLT1, PSMA1, RPS20, HNRNPA1, RPLP0, TRPM4, RPL36AL, NDUFA2, RWDD1, COPS9, ITGA5, ITM2B, ATP5IF1, IGFBP3, PGK1, METRNL, CAVIN3, RPS11, NEDD8, SSBP1, ORMDL3, PSAP, NFE2L1, MPST, AP2S1, VIM, SPTBN1, NENF, RPS19, HSP90B1, CSRP1, RPL26, S100A11, RPL19, FSTL1, AP2M1, SPOCD1, MMP14, PDIA3, VAMP2, MT-ND1, MT-ND5, EGFL7, ZNF277, UBXN1, ISG15, ENO2, VDAC2, NDUFA3, SLC22A3, MT-CYB, CCL2, CTSD, RPN1, PRDX4, SLC1A5, RPL17, TIMP3, DAB2, PLOD1, GUK1, CCDC124, LUZP1, DRAM2, GRN, CNBP, MAP1A, EXT2, TMA7, SELENOM, PFN1, PIN4, RPS3A, RPS14, ADAMTS12, ACTG1, IGF2R, ENC1, CAPNS1, RPL30, THBS1, TSPO, BGN, LMAN2, RPS27, ENAH, S100A13, TYMP, CYBA, PIN1, FAP, PTMA, OXA1L, SEC11C, ANXA1, ZNF581, DPYSL3, MRPL51, EEF1A1, PHPT1, BSG, SELENOW, BBLN, NDUFA1, RSL24D1, NNMT, RPL31, PLD3, LAMB2, RPL8, SLC25A3, MXRA8, C1S, PTGES3, TUBB, COXFA4, ESM1, PLXNB2, NDUFB1, CKAP4, PODNL1, UBB, UQCC2, RPL41, ZBED11, HAS2, MMP2, ATP5PD, EIF3E, IL32, DST, ARGLU1, SERF2, CAMLG, EDF1, RPS5, ARHGAP1, POLR1D, ANGPTL4, TMEM132A, PFDN4, HSPA8, SERPINH1, EIF3H, MACF1, RPL29, COL8A1, ZNF428, CCNL2, C5orf46, NDUFS5, GLG1, CTTN, H2AZ1, CHPF, RPS4X, ALDH1B1, MSRB2, NPM1, CD99, SRRM2, TNS1, RPS25, PHLDA1, SERPINE2, PFDN2, UBE2R2, TNNT1, UACA, H2AJ, RPL7, RPL38, ID1, COL5A1, CD81, MT-CO1, LDHB, EIF4EBP1, COL11A1, AK5, MT-CO2, MYL9, HEG1, GANAB, SSR3, ADAMTSL1, CNN3, POLR2L, CALR, TRIOBP, ASS1, CERCAM, ACTG2, VCL, RPL14, HMOX1, POLR2J, SRP14, GALNT2, PKD1, FBN1, UQCR10, UBE2D3, IGBP1, GSTP1, CD44, LDHA, TMEM259, TIMM8B, EIF4A2, RPL3, RPL22, CCND2, RPL36A, LENG8, THBS2, COL5A2, DYNLL1, NEXN, METTL9, DCBLD2, CFL1, RPL23A, TPM2, SPARC, MT-CO3, ELOB, COL1A1, MT-ND2, CLTB, PXDN, MYL6, RPS26, CDKN2B, FTH1, ITGA11, C1orf122, COL4A2, PPIB, FGF2, RPS2, RPS24, TIMP2, LRP10, RRAS, DHRS7, VDAC1, COX7A2L, CXCL8, KRT8, SYNPO, TMED9, MT-ND3, MLXIP, RNF181, HILPDA, RPS15A, RPS16, RAC2, POSTN, RPL27A, RGS10, NPDC1, LRPAP1, RPS7

Column: DataSheet2.xlsx-Pre_vs_post_chondrogenisis-Unnamed_15
Caption: Click here for additional data file
Genes (635): NDFIP1, CDV3, UROS, DAP, ATP5IF1, RAN, FKBP10, ERO1A, MESD, ARPC1A, CSRP1, SSBP1, IGFBP5, SEC22B, RPL12, PCOLCE, CAP1, CPPED1, HSPA8, MT-ND4L, MT-CYB, TPM3, HEBP1, NIBAN2, EMC6, CST3, SRSF2, SPON2, SSU72, PPIB, TIMM13, PYURF, SHARPIN, HNRNPAB, PRELID1, EMC7, ENO2, ADRM1, MMP14, SLC25A3, ACTG1, INHBA, ITM2B, MME, LAPTM4A, RALA, CXCL1, CIRBP, ABRACL, MRPL14, IL1B, HIF1A, FNDC4, HSD17B12, NPC2, EXOSC4, PEA15, ILK, MTCH1, SCD, RCN2, RPL10, DHRS7, MT-CO3, BAD, TPD52L2, DDX5, CYP1B1, CANX, PSMB6, IGFBP3, GLTP, BAX, RPS19BP1, TRMT112, MYL6, SRP19, UBE2D3, VIM, UACA, ERGIC3, RPL5, ERP29, GNG12, LAGE3, ADAM9, EIF5A, AURKAIP1, MT-ND2, TSPAN4, S100A16, SLC25A6, HLA-E, ISCA1, THBS2, NDUFB9, ARL2, REX1BD, DTYMK, M6PR, MCRIP2, ERH, SERPINE2, CD82, NDUFAF2, MRC2, CRELD2, ALDOA, ITGAE, ATP6V0D1, METTL9, TP53I3, REXO2, CTSB, PKM, COX14, PPM1G, STRAP, RHOA, CRISPLD2, STUB1, YWHAB, DAD1, RAB32, COL6A1, TIMP3, UPF3A, MRPL27, BOD1, GLRX5, DCXR, TRAPPC4, MRFAP1, SDC4, CAPZA2, TIMM8B, PTS, IFITM2, SELENOW, SEC13, TMEM59, ETF1, ATP6AP2, PGRMC1, TMEM50A, DEF8, SNRPE, BSG, HLA-A, RPL36A, HLA-B, NUDC, FTL, MLLT11, TMEM158, MT-ND5, HPRT1, REEP5, SNF8, CCNI, RPL38, AP1S1, FAM174C, MRPL36, LSM10, C19orf53, PGAM1, DDA1, PHYH, CISD1, LAMP1, PTMA, SELENOT, DYNLT1, H2AC6, MRPL20, NDUFB10, RAB5C, PDCL3, NDUFS8, LMAN1, FRMD6, C22orf39, RSU1, UFD1, CNN3, ATP5MC3, RPN2, CCM2, RAB1A, CCNL2, MRPL41, MORF4L2, GLRX, APEX1, PSMD2, EI24, CALD1, SNX6, TTC1, OAZ1, PAIP2, ZNHIT1, TCEAL4, PLAUR, TFG, MAP4K4, NOP10, METRN, FXYD5, VPS28, RPLP0, EID1, ACTN1, TTC3, MDK, DSP, ZC3H13, JTB, DDOST, COL1A2, RPS3, MAP3K13, TAGLN, FBLN5, ACTB, HSPG2, RPL26L1, RPL36, TMEM167A, PSME1, SDF4, NOP53, PPA1, UBE2A, COL12A1, SPARC, CAMK2N1, NDUFV2, JOSD2, EEF1A1, ARPC2, TIMM17A, PSMA5, PTP4A2, POMP, PCYT1A, RPS18, RTRAF, P4HB, MRPS11, ACTA2, GRN, QPCT, MMADHC, SRM, MTPN, RPS6, BRI3, TUSC3, ABI3BP, RALBP1, IGFBP7, RPL17, VDAC3, FUCA2, PCBP1, DGCR6L, SRGN, TMEM258, H2AZ1, UBE2F, STK25, CXCL3, MPST, GADD45GIP1, NEXN, RCN1, MMP23B, SELENOM, ATRAID, SPATS2L, GTF2A2, PPDPF, MICA, PSME2, ZC3H15, RPL9, ENY2, CTSL, ENAH, CDC42, PSMA3, SBDS, H1-2, DNAJB6, TCEAL8, PTP4A1, RAB11A, GAPDH, RNF11, CTSD, MYL12A, IDH2, OCIAD2, BEX3, IFT20, EIF5B, RPL37A, RBM25, RAC1, UCHL3, HIPK2, EIF3J, PON2, VDAC2, DYNLL1, MT1X, SMIM10L1, PSMB1, PALLD, NHERF2, CCN1, TRAPPC3, PERP, EIF2S2, ARL2BP, TAX1BP3, SSR4, COA4, COXFA4L3, RAB5IF, COMT, PCBP2, VPS29, DPY30, PPIC, RPS4X, SCARB2, OPTN, GSPT1, LRRC59, PLIN3, KRTAP2-3, YPEL5, GLS, PDLIM4, DCN, ITGB1BP1, MT-CO2, UBE2G2, CCND1, SH3PXD2A, HEBP2, TXNDC9, IER3, ECI2, PROCR, CD151, FAM120A, RAI14, RPS27, ATP6V1D, SPOCD1, UPP1, PYCARD, LY6E, ARF1, SOD2, MCFD2, BCAP31, PHLDA2, ISOC2, DNAJB11, CCDC50, PSMA7, CNIH1, SLC20A1, GRHPR, ANKRD1, ERCC1, CHCHD5, FAM89B, FTH1, LOX, CCND2, MRPL57, MYL9, CDK6, RAB7A, NME1, ANGPTL4, NEK7, TERF2IP, SF3B6, PYCR1, MTIF3, VMP1, FBXW5, SCAND1, UQCC3, ACTG2, SLTM, NDUFAF8, TPM4, ATP6V0E1, MRPL17, SQSTM1, CD63, UBE2L3, RAB34, SMIM26, LYPLA1, CBR1, SRSF9, KIF1C, ITM2C, PTPN11, TCEAL3, RPL19, MRPS5, RPS29, MKKS, TAX1BP1, LRPAP1, NDUFA12, CD44, CAPG, CD99, ARPC5, METAP2, SELENOS, B2M, P4HA1, H2AJ, PPP4C, RPL7, NUDT5, MRPL33, PDIA6, BASP1, NSRP1, PDLIM2, CCN2, RPL10A, NAGK, MAP4, TMED10, STX12, SRSF3, ARMCX3, PRDX4, MRPL12, RPL26, NTAN1, S100A6, SERPINB6, PGP, TPI1, RPL15, RPS27L, RAB18, C14orf119, GINM1, KTN1, RWDD1, PSMB5, ATP5ME, SRPX2, P4HA2, POLR3H, ZNF106, HEXB, TGFBI, PTGES3, SERPINH1, TGM2, HSPB1, OGFRL1, ACADVL, SMIM30, ARF4, PDIA3, CLTA, VEGFA, COL3A1, CDC37, BLOC1S2, SAA1, MT-ND4, MRPL34, TRAPPC1, COMMD7, KIF5B, RPL4, FAM50A, SEC11A, ATP6V1G1, ATP5MC1, SF3B5, RPL7A, NAA10, WIPI2, YWHAH, UBE2N, GCSH, HRAS, ANXA1, C5orf46, TXNL4A, RPL3, JPT1, PPIA, TGFBR2, IFITM3, TRIR, SLC44A2, KRT18, EIF2AK4, CD59, CALM2, BNIP3, ISG15, YWHAG, HNRNPA1, CCNQ, ANXA2, CLTB, CMPK1, PCMT1, EIF5, PFDN1, DDAH1, GGH, HMGN2, MRPS34, TXNRD1, LLPH, RPL37, UBE2I, COL1A1, CTHRC1, MAP1B, ANKRD11, SPCS1, COL5A1, CXCL5, APMAP, FHL1, SERP1, RNF7, NRP2, UBE2J1, SNRPD3, CAPZA1, AP3S1, SLC25A4, SH3GLB1, SUMO1, EIF3A, TSPO, NNMT, PLAT, FGF2, SDSL, TMED9, COA6, CDKN2A, CFL1, HSP90B1, PRDX2, SEC61B, PSMC5, COX7A2, TSR3, DKK3, TMBIM6, FUOM, PSMA4, DCTPP1, IFRD2, CD164, PSMA2, AKAP12, GIPC1, FSCN1, PRDX1, DYNC1LI2, ASAH1, RPS14, TPM2, HLA-C, B3GAT3, HMOX2, TPM1, CAVIN1, NPPB, UQCRFS1, CYBA, CAV2, TMEM256, HARS1, YIPF5, PPP1R14B, LIMA1, COL6A2, MRPL55, ABCF1, ARPC5L, TYMP, AK1, MORF4L1, DPH3, CALR, THBS1, RTL8C, RPL36AL, MT-ATP6, LRP10, CHCHD1, RAB4A, POLR2G, PUF60, FKBP1A, GTF3A, ARHGAP22, MAF1, PSMB3, VKORC1, PGK1, COL16A1, ANAPC5, DST, ENC1, HSPA5
